Paper: PMC6851197
Source: Rummagene, which extracts columns of genes from supplementary tables. Genes are given as human symbols even where the study used another organism, and not in the table's order.

Column: fonc-09-01108.nxml--Host_gene
Caption: Circular RNAs as Potential Diagnostic and Prognostic Biomarkers (**Table 1**)  List of circular RNAs and their association with their respective miRNAs reported in AMLANAPC7DLEU2WDR37 familyPAN3NPM1SLC30A7MFN2
Genes (5): SLC30A7, PAN3, ANAPC7, NPM1, MFN2
